Gene lists read by software from the paper's tables and supplementary files (Rummagene). Names were converted to human gene symbols, whatever the organism studied; row order is not kept.

Genes (37): ACACA, ALMS1, AP2M1, AP3B1, ARV1, ASPM, BECN1, C3, CASP8AP2, CHD1L, CLEC2B, DDX21, EEF1AKMT2, GFM1, H1-4, INPP5B, IPMK, ITGB1BP1, KDM5A, KIAA0040, KMT2A, MAGI3, MEIS1, MTUS1, NCOR1, NFX1, OSTM1, PIMREG, PLRG1, PRPF38B, RALA, SEMA4D, SLC28A2, UBR5, VWA3A, ZHX1, ZNF148
Column: oncotarget-09-35162-s004.xlsx-ST2A-Unnamed_1; oncotarget-09-35162-s002.xlsx-ST1A-Unnamed_1
Caption: histotype (n=33, 89.2%) and survival groups (n=43, 89.6%) in comparison with the control cohort (**Supplementary Table 2A**)

Genes (48): ACACA, AHI1, ALMS1, AP2M1, AP3B1, ARCN1, ARHGAP11A, ARV1, BCL10, BECN1, C3, CASP8AP2, CENPC, CHD1L, DDX21, EEF1AKMT2, GFM1, H1-4, INPP5B, IPMK, ITGB1BP1, KDM5A, KIAA0040, KMT2A, MAGI3, MAML3, MEIS1, MTUS1, NCOR1, NFX1, OSTM1, PIMREG, PLRG1, PLS3, POC5, PPP4R3B, PRPF38B, RALA, RBMXL1, RIOX2, SDR16C5, SEMA4D, SLC28A2, TTC3, VWA3A, WAPL, ZHX1, ZNF148
Column: oncotarget-09-35162-s005.xlsx-ST2B-Unnamed_1
Caption: 89.2% and survival groups (n=43, 89.6%) in comparison with the control cohort (Supplementary Table 2A-**B**)

Genes (47): ACACA, AHI1, ALMS1, AP2M1, AP3B1, ARCN1, ARHGAP11A, ARV1, BCL10, BECN1, C3, CASP8AP2, CENPC, CHD1L, DDX21, EEF1AKMT2, GFM1, H1-4, INPP5B, IPMK, ITGB1BP1, KDM5A, KIAA0040, KMT2A, MAGI3, MAML3, MEIS1, MTUS1, NCOR1, NFX1, OSTM1, PIMREG, PLRG1, PLS3, POC5, PPP4R3B, PRPF38B, RBMXL1, RIOX2, SDR16C5, SEMA4D, SLC28A2, TTC3, VWA3A, WAPL, ZHX1, ZNF148
Column: oncotarget-09-35162-s003.xlsx-ST1B-Unnamed_1
Caption: differed in mutation rates between the study cohort and the normal controls (Supplementary Table 1A-**1B**)

Paper: PMC6205557
